Paper: PMC5960123
Source: Rummagene, which extracts columns of genes from supplementary tables. Genes are given as human symbols even where the study used another organism, and not in the table's order.

Column: 12885_2018_4482_MOESM1_ESM.xlsx-Table_S4-Unnamed_9
Caption: 450,000 CG sites in the genome of T cells isolated from a cohort of **1**  Table S1. Clinical table of normal individuals and cancer patients. Table S2. Primer sequences. Table S3. List of CpG probes, whose DNA methylation changes correlate with progression in t-cells of breast cancer patients. Table S4. List of top 89 CpG probes (r > 0.7, r < − 0.7, p < 0.01), whose DNA methylation changes correlate with progression in t-cells of breast cancer patients. Table S5. Differentially methylated probes in t-cells of breast cancer patients. Table S6. Differentially methylated probes in t-cells of breast cancer patients (stages 1 and 2). Table S7. Differentially methylated probes in t-cells of breast cancer patients (stages 3 and 4). Table S8. List of overlapped differentially methylated probes between stages 1,2 and stages 3 and 4 in t-cells of breast cancer patients. Table S9. Ingenuity Canonical Pathways of differentially methylated genes in T cells of breast cancer. Table S10. Upstream regulators of differentially methylated genes in T cells of breast cancer. Table S11. Overlap CpG probes, whose DNA methylation changes correlate with progression in t-cells of breast cancer patients and differentially methylated probes in DCIS, mixed and invasive breast from dataset GSE60185. Table S12. Canonical Pathways of genes whose DNA methylation changes with breat cancer progression in T cells and overlapped with differentially methylated genes in DCIS, mixed and invasive breast cancer. Table S13. Upstream regulators of genes whose DNA methylation changes with breat cancer progression in T cells and overlapped with differentially methylated genes in DCIS, mixed and invasive breast cancer. (XLSX 6740 kb)
Genes (68): RPH3A RGS9 LOXL4 SCARA5 KIAA0513 FZD10 CYREN CHD3 ALDH2 XDH PRELID1 GSDME KCNMB3 RTL4 DNASE1L1 COL16A1 RXRA RRAGC WDR27 ADAMTS14 ADM5 TCAF1 FAM222B BMP8A MAFB STRBP H2AC11 COL4A1 ASIC4 TCIRG1 MAPK14 TEX30 CYP11A1 DIAPH2 RAB44 MCF2L RAB1A POPDC2 GPIHBP1 KCNK9 CHCT1 GBX2 FOXO1 MYBPC2 ESR1 ULK4 FKBP5 GAP43 FLRT2 AGPAT2 OPCML SLC19A1 ATP6AP2 NCAPG2 XIRP1 CHRDL1 PTGFRN MATCAP2 TRIM31 CD82 RNF19A SLC30A1 TM7SF2 NKX6-2 GPRC5A ZNF660 C1orf198 TCEAL6

Column: 12885_2018_4482_MOESM1_ESM.xlsx-Table_S6-Unnamed_11
Genes (1341): DPH6 PABPC3 SHANK1 CAPN15 CNOT6L PDLIM4 ZNF544 ZIC5 DPEP1 ZNF43 NFATC1 SFRP5 CHURC1 GPKOW NPM2 DENND2A GAP43 FAM204A RNF38 SIN3B BRD8 MPC1 ATXN1 STARD3NL CLASP2 SHE FGFR3 CD300LG PAXBP1 EXT1 RRM1 ZNF273 NKX6-1 MRPS16 GALNT18 PIGO TMEM59 COX17 C1orf185 GRIK2 MFAP3 ANKRD9 CHD1L GUF1 BCL2L11 GPR83 POLRMT KLHL34 TFAP2E CTBP1 PPM1B SMAD3 OBP2B TACSTD2 TMEM130 LDB1 MRPS23 IL6ST PLCXD2 ZNF692 CCDC170 ST7 PDIK1L N4BP1 B4GALNT4 ECH1 MED25 ZNF449 CFAP61 FBXL4 GABRA3 EYA4 EIF4E3 OR52N2 ESCO2 OSR1 MGST2 ADAMTS5 PTEN S100A11 MOG DHX36 LOXHD1 ZNF264 ZNF653 PAGE2B TRMT44 POSTN TMEM132D ZNF493 HNRNPF H4C12 RXRA MAMSTR RUNX2 TRAPPC10 MAGED1 SOX7 ATP5MF GFPT1 ERCC6L WDR70 LRRTM4 PSMB8 EFNB1 IDS TMSB4X KLHL29 TCTN2 MED15 GLB1L2 KIAA1549 NEO1 RRP36 LY6G5C GPR101 ZNF486 H2BC17 PPIAL4D KIAA0513 SORBS1 NELFE ZSCAN18 ALG3 DCAF12L2 OR7G3 LYNX1 RNF144B TEKT5 WASF3 SOX3 FOXA2 GRIPAP1 PROP1 SLX4IP TTC39A STOML1 DLX2 KLHL5 SFXN3 TDRD12 MGMT PAX3 ARHGAP27 RPN1 LINGO3 EIF2AK1 LRCOL1 ASPNAT SCN3B TFE3 HUS1B TMEFF2 DRD4 HACE1 STARD13 NSD2 FOXL1 LGMN SLC24A4 SHANK2 RTN4 GDPD4 DPYSL4 ANKS1B TTC39C CDKL3 NINJ2 CYSLTR2 ZNF678 ZNF737 ENTHD1 AMPD3 BHLHE40 SLTM ITGAX TIFAB PGRMC2 PDE2A SLC5A10 OLFM2 ANKLE2 DTNBP1 PTTG1IP UBE2E1 MYBL2 SORBS3 CHRNA4 FBXO43 SLC38A8 FAM20B SPRY1 IGFLR1 NIFK SNX3 ZNF148 CEP72 CCR1 RNF32 PDZD4 ITGAM CACUL1 TAP1 ZNF623 ATP5F1A PCDHGB1 MEF2D GFM2 CITED1 FAM117A MRPS25 SLC4A2 IQSEC3 MMP17 THBS2 SCARB1 VSIG10L PROCR ZNF79 HIC1 RIN3 CHSY1 AIFM2 LRRC25 EGFL6 PHF8 CA13 RPL13 ARMCX3 CPT2 TEX22 ACOT11 MAN1C1 IRAG2 E2F7 RPL37A RPA1 TNFAIP2 BRINP2 ADGRB1 PHTF1 MKRN2 RAB3D CFDP1 NAGLU RLF STARD8 CALCA KDM2B PCDHGB7 DUSP8 SNX16 SERPINF2 CARS2 NXPH1 COPS9 DNM1 TNS3 FURIN PPARD HTR2C SOX14 ZC3H6 MTRF1L HMGB1 ARX MACF1 CYRIA LHX1 CNPY1 SLC35E3 MKI67 TRIP11 BCL6 DLL4 KDM4C SNX18 TMEM72 NEK2 TSC22D1 HINFP RABGAP1L PTMA ZNF750 SLC10A3 IGFBP7 GALNT2 SPATA16 RASD2 SPARCL1 ATAD3A SLCO5A1 TSC2 LRRC24 SAP130 PCDHB7 LIMS2 G6PC1 AGPAT3 PNMT H3C2 ARHGEF28 KIF2A H2AC1 NARS1 ZBTB7B DCDC1 ALKBH8 RNF212B KIFAP3 SPATA13 PTN SMURF2 SCRT2 RNF14 SINHCAF PHF11 LRIG1 ZIC3 WDR13 SENP5 WSB1 TBL1X RBM5 ZNF319 USP53 ZNF609 POTEA ZNF786 DGAT2L6 FAM169A CTNNBIP1 CLDN1 TAF1D MYRIP ACSM6 LCLAT1 OLFML3 MAN2B1 MTFMT FZD1 ODAD1 UBASH3B ABCD1 IDH3G LEPROT PRKG1 TMCO4 FGD4 PRMT6 AMY2B CLSPN SRCIN1 LAYN EPC2 ACSF3 CCDC59 AVP NCOR2 CAPN13 FUT4 SALL3 HAUS7 TMBIM1 HSPB8 DNAAF6 COL4A1 PTCD3 PPP6R3 IZUMO1 MUC16 TFPI2 PCDHGA11 REEP2 C10orf71 GRINA ATG4A SMNDC1 PCDHGB6 RAB20 LONP2 ZNF710 ST3GAL4 ZNF429 SP8 TAF1C HMGCR OTX2 VMA21 TEX13A GK5 EDC3 ANKRD53 MEF2A LLGL1 SFSWAP BCAS4 VENTX UBE3D ELK3 RGS9 DGKK INSIG1 CSF2RB EIF4A1 CEP131 KSR2 CIROZ ZNF425 RHOT2 MKRN3 F7 NDN NKD1 TWIST2 RORA LRRC47 SMARCD2 CDON ZNF469 PGPEP1 NONO ZNF287 ANOS1 NCBP3 DIP2C PDGFRA SLC10A7 CSRP2 SRRM4 ABCG1 CUL5 CCDC166 SLC6A19 ENGASE PHKA2 CDCA2 SNAI1 HPF1 PLXNA1 HOPX ZNF75D TP53I11 PABPN1L CMTM7 ASXL2 FBXO9 CHMP6 GNA12 COX4I1 ERBB3 DGKG CDC34 SLC25A26 TMEM125 ANKRD36 SPON1 MAD1L1 TNXB CDH24 SNX12 CDIPT LGR5 COL12A1 TBX18 FOXO1 SIGLEC12 ZFPM1 PTGFRN CPEB3 KNTC1 GPR68 TDP1 ITGB1 IQCC IL15RA SYBU ANKRD2 TPO AKR7L GRM5 TNPO1 WWTR1 ADAM15 LRP8 SPATA4 AP5B1 SLC38A4 NSDHL SGSM1 NEK6 CDRT15 NSMAF HSPA12A ARHGAP6 MBOAT1 CITED2 MAGEE1 PECAM1 DUSP9 MDFI SAP18 BCAM HTR1E MAMLD1 ZNRF1 ZMYM2 TRIM36 PEA15 ALOX5AP ASRGL1 LDOC1 ZIM3 TBC1D14 BHLHA9 RPS6KA3 L1CAM NHS MYT1 CCNG2 FOS VASH2 SPON2 CCND2 VGLL4 PGD ATP6V1F ARHGAP4 RARA SLC6A9 BHLHE22 CATSPER2 ARAF GLUL MAF CNTNAP1 CCDC117 VAMP3 PEAK3 FHIT MAST2 BIRC3 SLC7A10 FAM184A VARS2 SHROOM4 COPS2 ZNF57 MBTPS2 TIPE2 SLC38A12 TP53BP1 CYB561D1 DDX39B OCIAD2 CZIB STK3 BBX COMMD8 HLA-DOB TMEM92 MTFR1 STK39 TLE2 PNPLA4 UBTD2 WFIKKN1 ELAVL3 CDH13 PFDN1 PNCK GPR176 POU2F1 CYP2S1 MMP25 ETHE1 MOS ABCG4 HOXA13 C2 PRDM13 FLT4 CHD3 RBM15B ADAMTSL3 SLC8A1 PTK7 TPD52L1 DNASE1L1 UTP14A CLIP4 HLTF OSBP MAFF PCDHB12 LNX2 ERCC2 NCEH1 USP39 PTF1A SLC16A2 SMARCAL1 SLCO3A1 LILRA4 WDR17 SLC39A10 MBD2 HOXB13 RAD54B CXorf58 ZNF875 SGMS1 C14orf132 ANXA9 SH2D4B SNRPE SNX4 GBX2 SGK1 TMEM187 NTRK2 AXDND1 AKR1A1 SPTLC2 ARHGAP24 MTHFSD NECTIN1 FGF13 ALKBH3 QKI RGS12 PADI4 POPDC3 DBF4 NDUFB10 ERICH1 DPEP3 HSD17B10 CBLN2 KHDC1 ACRBP CTDP1 PRL C5orf63 CRMP1 KATNAL2 CAND2 MPP1 TAS1R2 TLE3 ZCCHC24 CWC15 GIGYF2 MSL2 PELO CD1A STAG2 PNO1 FMN2 NSUN6 CD180 TCIRG1 MAGIX LRRC75B CXCR4 MYBL1 IRX3 DDR2 TBC1D5 SLC25A53 MATN4 ZNF792 PDE10A TDRP PCGF3 CFAP69 PRAF2 ERAL1 C1orf198 NT5DC3 LMBRD1 GYPC KDM1A PAX1 PLAC1 KHDRBS1 B3GALNT2 ACY3 DDX43 TMEM95 IRX1 TSPAN18 VAMP2 TMEM50B ITPRIPL1 ZNF583 SLC39A14 KCND3 ZSCAN30 NTF3 OLIG3 SMAD2 TNFRSF6B SYNE2 SLC66A1 TERT DLGAP2 PDZK1 FMO1 HLA-DOA MNT MAPK8IP2 METTL17 ZNF717 EIF1 JAK1 RBM10 ENO4 ZNF251 KIF21B IFNB1 TTYH3 RB1CC1 ACOXL MANF CCDC126 LGALSL OMA1 BBC3 CHST14 FAM228B DDX3X DHX58 RAB11FIP2 ATRNL1 COX11 RESF1 TMEM242 SLC2A4RG C1QTNF7 H2AC15 PHIP ADGRD1 BAG2 WRNIP1 NIM1K HTATSF1 B3GNT2 B4GALT2 SOX1 ZBTB16 KNDC1 TBC1D25 RBFOX2 HLA-E PHLDA1 TRIM31 CES3 HIPK4 ZC3H7B TRMT1L PBRM1 CHST8 SLC9A6 ARHGAP39 CYFIP2 CLCN7 PACSIN1 LYPD1 DAD1 KLHDC4 ID2 THBS1 ACTL10 FER ABCC4 TOR4A MTM1 SPDYC NR1H3 TMED5 ANKRD42 RAB6D CD99L2 INSRR CYP4F22 PPP1R3C LMX1B NDUFB1 EML3 UBE2G1 FOXB1 TSR2 PHOX2A PRKCSH TIMM17A ARHGDIB TTC8 HOXC5 KDM4B DNA2 TMEM86A OTUB1 GHDC PSAP UBP1 TIAM2 SH2B2 NADK2 SERPINB5 METRNL HCCS OIP5 THAP1 FBRSL1 RPL10 TICAM1 TTK FHL3 BTN3A3 STAMBP PRPS1 SNAPC5 CPLX1 ACTRT2 PRDM6 C12orf42 IRS1 FBXO46 AP2A2 NREP DNAH11 PRR23E FAM53A SUN1 LPCAT3 RCC1 RPGRIP1L XPO4 HOOK3 COMMD9 SLC7A7 CLCA4 SLBP CCIN MNX1 PRSS33 CCNI ZNF92 ARMC2 FNDC3B DNASE1L2 ARRDC2 MLC1 PRDM16 CNOT1 SUMO3 RSPO3 CYS1 USP44 NQO2 ZNF860 TRABD2B ALPI ZNF622 DNAJB6 BPTF RCAN3 MACIR OXTR WRAP73 AMER3 ECRG4 SEC22C DKK3 IGFBP5 RSPO1 ZNF620 IQCE CACNA1E METTL14 WDR47 GBP6 LIAT1 RNF113A KCTD12 DEFB131A PHOSPHO1 C8orf58 DNAH2 AHSP MMD ZNF660 RORB SACS OR1F1 NOTCH4 TCEAL1 RTL4 JMJD7 NR2F2 APEH CYP2W1 DUSP5 SLC20A2 C20orf144 HSP90AB1 PJA2 MYBPC2 PNLDC1 NAA10 POU4F1 KAT6A SLC44A4 ANKRD30BL CCNQ ZNF644 OGT ST8SIA2 PCDHGA12 CELF2 CEP70 MAGT1 TTLL10 CHRAC1 WDR45B PRF1 ZNF346 LTBR ALK ADSS1 CFAP44 S100A14 PCDHGA7 EXOSC10 IGSF11 SPSB1 WFDC1 CAV1 CDC27 CNKSR2 SUPT6H SLC35F2 PARP6 RASA3 UGT3A1 ZNF446 ACP3 CCDC8 SMARCC2 VSIG10 PDGFD SMPD4 MOB2 CCDC17 CYFIP1 PLEKHA6 KIF3B GIGYF1 ZNF70 MAP2K2 PAK3 GLRX5 PARP11 SELENOT DLG1 GRIK3 AQP12B NR5A2 SKI BCOR ARHGAP29 MMS22L MAP7 RDX MGST3 LRRFIP1 CUX1 CD34 KRABD4 C5orf52 NAB2 RUNDC3B CDKN2D FAM174B MED12 LARP4B SIKE1 TBR1 EDIL3 NDUFB11 PEG10 CXADR FDX1 COL11A2 SSBP2 RBFOX1 TMEM44 KIAA1143 PLXNB3 AGTR2 GOLIM4 TSSC4 ADGRE2 ABCD2 VDR NR4A2 EIF4G3 EDN2 RASSF9 BCAP31 KIZ DLGAP5 RMP64 NUP88 SRSF9 ANGPTL1 MGP TNFRSF13B LRP4 CDKN1A ESRRA MCC FAT1 SIRT4 MEGF11 GJA8 ABHD17A HTRA1 AHR CRACDL DIAPH2 EXOC3L4 FOXN4 RABEP1 HSD17B7 TCEAL7 MRPL44 BIN1 LRRC49 ZC4H2 MCF2L ATP6AP1 DCTN2 KCNIP4 BANP SLC35A2 GDI1 PLEKHF2 MAPK9 ADAMTS2 NSMCE3 FHL1 EIF4A3 CEP55 SHF GPRASP1 CDKAL1 SOX6 GIMAP5 IER5 PPP2R5B SNRNP35 KDR EFNA1 KLC1 RPS6KA2 ZMYM3 RXFP2 ASGR2 REPS2 ZFYVE21 H2AC16 GNL3L WASF2 PCDHGA2 SMOC2 LONRF3 FEM1C SLC45A4 LAGE3 TMEM185A PRMT2 RTL3 CIB2 HMBOX1 C3orf52 TEX10 STATH ZNF91 INPP5A RS1 SLC51B ALG13 PIR TBC1D2B EEF1B2 MYO3A COL6A5 NCR2 HTATIP2 COPG1 GPAT4 MIER1 TEX11 EIF2AK2 MAPKAPK3 WDR45 ANO2 INTS1 SLC36A1 MRPL52 KIF17 ULK4 GLYATL3 PDGFRB LRRTM3 PRPS2 IL1RAPL2 CYP11A1 TAFA3 DEFA6 PRPF18 ADCY5 H2BC11 THOC2 MAFB SIX4 GDAP1L1 PRRT1 POU3F4 NBAS TBX21 DKK2 PORCN XXYLT1 PDHA1 STAT1 PDK3 KANSL1L PRR5-ARHGAP8 AIFM1 BCAT2 DPF3 RGMA FUNDC2 RFTN2 CDK2 IFIH1 MAPRE2 ANK1 SERPINB8 TRIM71 C11orf58 OGFRL1 HACD1 MFAP2 EDA MACROH2A2 CSMD1 CEP295NL GBA3 ABHD15 WDR49 TUBE1 GALNT17 EPHA8 DNMT3B CRACR2A PSMC1 MSLN THUMPD2 GJA1 PDS5B CD40 OPHN1 PPP1R10 RBFOX3 AKIRIN2 GAREM1 PCCB SPATA33 DCUN1D1 AMER1 ACVR2B IGF2 CAV2 TUBG2 GPS2 VAT1L LGALS12 NR0B1 PHKA1 SCAF8 ADGRG4 DLGAP4 ALDH1A3 ZNF549 FOXI2 CLCN2 HIPK3 SPATA6 NOS2 CLCN5 TOLLIP ZNF3 LPIN1 SLC6A8 DTNB FOXR1 EBF2 AQP1 GTPBP3 TRMO BARHL1 HDHD2 INSYN2B KMT2C TENM4 BHLHA15 FBLIM1 SRGAP3 ZNF317 ADAM33 CHRDL1 AGPAT4 PCDHGC3 ODAD4 MAPK6 ZC3HAV1L CMTM1 SMAD7 TPM1 GRIN2B ORC3 QTGAL SULF2 HUS1 FOXO3 ZDHHC19 APBB2 CELF5 DYNC1H1 AGO3 ANKRD28 ZFR ZMYND11 FTCDNL1 ST6GAL2 IRAK1BP1 CCDC86 DIRAS3 GPR78 MSANTD1 CETP MARVELD3 GNG8 FLNB FEZ2 INTU CDC7 ZNF431 BCORL1 TSBP1 FOXO4 DNTT MUCL3 CCND1 ARMC8 ATP6AP2 OLIG2 GAL3ST3 UBLCP1 MUTYH KCNG2 MAP1LC3B HPCA TMF1 XAF1 PEX5 FAM174A APOBEC3G DCANP1 TMA16 RMI2 PSMD10 ADI1 MRPL28 LHX9 GATA2 DKC1 GJB6 GUCY2D MTMR12 PPP1R14C STEEP1 ARMH3 GALNT9 PKD2L2 ATP1A1 ADAM8 DIPK2B RAC2 WDSUB1 ORAI2 KCNH8 LHX5 RPL38 IL33R RRAGC MEX3A PCDHB10 CSNK1D SEMA3G TOX ARHGEF40 FAM91A1 NHSL1 PCDHGA9 CASK HELT EXOC6 C16orf86 PPP2R2B TTC31 PWWP2B RPP40 OBSL1 WDR44 SPIB TMSB15B FASN SLIT1 STK38 CRABP2 PPP1R37 HCFC1 NDRG1 PAX2 ZNF696 BAG6

Column: 12885_2018_4482_MOESM1_ESM.xlsx-Table_S10-Table_S10_Upstream_regulators_of_differentially_methylated_genes_in_T_cells_of_breast_cancer
Genes (660): RIPK2 RB1CC1 TP63 TNFRSF10A S100A4 SCARB1 IFNA2 BRCA1 ESR2 FOS ATG5 IL13 FOXO1 ELF4 FLT3LG FBXW7 IRF8 NF2 TAC1 NR1D1 AURKAIP1 CEBPB RPS6KA4 IFNL3 ASCL1 OGA FOXP3 IL21 FGF7 MEF2C TGM2 REPIN1 NFATC3 TENM1 TNFSF10 CDH13 PTPN11 TLR1 SKIC8 OSM AGT SREBF1 KDM4D ELF1 EIF2AK2 POU5F1 PTGDR IRF9 NPM1 OSBPL8 RNASE1 KCNIP2 KIF1B CD4 RAF1 IL10RA SLC7A8 IGF1R MED1 CRK ZAP70 CXXC1 CCNI FCAR B2M AFAP1 IL18R1 TFAP2A LMO3 TCF7L2 VEGFA NR4A1 EIF3A DGAT2 VDR EBF4 GATA3 CDT1 EIF4G2 STAT5B HLA-DPB1 DEK FDFT1 MET UTS2R MEIS1 BCAR1 MIF SP1 CD2 LILRB1 CTNNBIP1 FPR2 RUNX1T1 PLK3 MTOR JADE1 CD33 HACE1 RNF31 WT1 RLIM MAPK9 ZBTB5 INSR TRA HTT ETV1 KRT17 NEIL2 DDB1 SP3 TRAF2 PGLYRP1 HAVCR2 C5 DHX8 DUSP5 RUNX1 MAST2 HLA-A RARA PSIP1 BTK SRSF1 STAT2 SOX11 TBL1XR1 CXCL12 NFATC2 KIT VCAN ZNF148 VIM GAPDH KLF10 IFNE RNF126 CYLD RXRA PPM1B AIMP1 TCF7 NR1H2 RXRB TYMS RFX5 NFKBIE FES ZBTB8A IFNAR1 ATF4 ADGRF5 NOD2 IRF7 ACTB MAP2K3 FADD MXD1 SPI1 TFAP4 CCL2 CYCS PTH LMNA ITGB1 IGF1 PRKAA2 HNRNPU RGS9BP GATA1 ATF3 CSF2 SYVN1 DMD RAP1B BCL6 STING1 COMMD1 C5AR2 CD80 KMT2A NFIL3 FGFR2 KITLG TNFSF11 IL1R2 GATA2 CDC73 EGF FOXO3 EGR2 TYROBP CXCR6 RBM39 TRAF5 SMARCB1 TNFRSF6B ASF1B CD244 DNAJB4 TPPP2 EPHB6 SH3RF1 TRRAP GABBR2 CEBPA ANPEP H1-6 HNF4A NFKBIZ IKZF1 SLC9A3 PCGF5 HRG BMP4 FBXO42 MYF5 BHLHE40 SLAMF6 PPARG GAD2 EPAS1 IL37 CEBPE MYD88 LIN28B CORT SH2D5 NEK7 NR1H3 CSF1R EXOC3L1 SH2D1B SKP2 SMARCA4 DOT1L CSF3 REL ACOX1 PCOLCE2 MMP14 HLA-DPA1 GNB1 CD3E INSIG1 HAND1 NFKBID NUPR1 SLC18A2 TRB CRYAB MAT1A PML CASP1 IL3 POU3F3 SNCA HBP1 MDM2 RAMP1 NR2E1 MEN1 ATR PTPRJ UNC93B1 ADCYAP1 PTGER4 TBL1X OXT BHLHE41 MRTFA FLT3 ATP8A2 PDE5A LEP KLRB1 GNAI2 NCSTN DNASE1L3 CD28 SOCS1 HOXA3 PREX1 RUNX3 CRLF2 PPARA PMEL UHMK1 IRF5 F2RL1 PPP1R13L MAOA MARK2 F2 MRTFB BAHD1 LIN9 EBF2 E2F1 RTN4 CELA2A NR0B2 ZBTB7C MAP3K7 FAS TAF6 PGLYRP4 MAPK13 MAPK14 CDX2 PTPRM ERG TET2 CD40 MAX IL36G CXCL13 IL27 NFATC1 IL36B NR3C1 IL24 CTLA4 ETS2 CCL5 TNF CBFB RNF20 BARX1 TBX21 CCR5 SPHK2 BSCL2 ACLY IL7 IFNB1 ADIPOQ MAP2K7 PTEN H4C3 RAC1 FOXJ2 ALS2 MYC AKT3 MAF WNT5A ING3 NFKB1 DYRK2 BATF3 TRAF3 STAT3 TLR9 TLR7 ELK1 JMJD1C EP300 FRMD6 IL17A PLAG1 ENTPD1 IL1A BRAF HDAC7 SKI ARHGAP21 IGFBP5 CYP1A2 BTN3A2 CTNNB1 CALHM6 CARMIL2 ID2 CSF1 ZFP36 RAD9A PPP1R3G FOXO4 SIN3B CHUK CCL4 SGSM1 PRL TRG PLP1 KY RNASE2 CCL3L1 NRG1 SPIB KRAS TERT IRF4 PCLAF TGFB1 NEDD9 IL12B ZBTB33 CARD9 MNT N4BP2L2 SOCS6 ESR1 MAP3K8 SHC1 SDC2 PLAGL2 GAL ADCY3 CLEC11A PPM1A KLF3 CD6 DOCK8 ERBB2 ARID1A STAT1 DUSP1 ITGB2 POLR2A NCOA1 TGFBR2 USP11 ARG1 PDCD1 SOX9 TRPM2 EFNA2 PRKCD NCF4 HES5 MAP3K2 WNT16 GADD45G MYOD1 GLI1 TGFB3 GPNMB PGR PELI1 ITGB8 PDLIM2 BMI1 CBL TREM1 KLF2 RBPJ CMIP NGF MAPK1 IL1B SASH1 CTSS COP1 GPR174 SMYD3 VPS18 ACVR2B PCBP4 PI3 CREBBP ANKRD17 SMAD4 APOE CYP27B1 ELF3 IRF2 MSX1 MYF6 IL4I1 RC3H1 KRIT1 BMP7 FKBPL STAT4 TLR3 PDZK1 CLOCK IL7R OSBP CYP1B1 IL2 PRDM1 NR4A3 SOX2 SLC29A1 HRAS FCGR1A NFKBIA MED4 COL4A2 ESRRG THY1 PAM HSD11B1 CORO2A SOX4 PRKAA1 TAL1 E2F3 DPH5 HSPD1 TNFSF13B ULBP2 GADD45B IL4 HBEGF IL5 TP53 SMAD3 SLC2A12 CD300C RELB NCR1 CREB1 RBL2 SLC6A3 LGALS3 PHF2 GNB2 DICER1 CALR PRMT7 BIRC3 ASXL1 HGF CDC42 RARB CCR6 EBF1 ZYX TNFSF12 SRPK3 SLC25A10 ERCC1 ZBTB7B HDAC1 NFE2L2 RNASEL RHOH CFTR BCL2 LIPE APP PARP1 SNAI2 PAX8 NOTCH1 MAPK8 MST1 TRD WAS JUN GLI2 IL6 DDX1 TLR4 RELA FOXL2 EHD1 INS IL12A VHL TFAP2B NLRP12 STAU1 MLANA CAMP SLC2A1 SNW1 HOXA4 MECOM FKBP4 CARD11 PIAS1 ZBTB16 IRF1 SMAD2 NODAL HDLBP NCOR1 TSC1 APOBEC1 WNT7A RGS10 ALOX12 RET SBNO2 ELAVL1 FCGR2A GABPA TLR6 STAT6 ALCAM FGF2 DOCK1 IL18 VTN SRF CD40LG IL27RA IL10 IL12RB2 KHDRBS2 RNGTT SMAD7 ARMC10 MYOG PRKCB TP73 MACROH2A1 EBI3 LUM OSTM1 IL15 SIM2 TNFRSF8 DLL1 SATB1 MSTN GFI1 SPARC KLF1 JMJD6 RAD21 JAK1 FXYD1 BTNL2 ID3 PLK1 SAMSN1 IFNG RAC2 NMI SNAI1 CHRNA7 UPF3B FN1 ZNF354C ETV6 CDC14A PLA2G2D UBE2E1 PDGFRA ETS1 LGALS9 CD96 CD47 TCF4 IL36A HLA-G CCL3 PSME3 H2AZ1 STUB1 PDZK1IP1 ABL1 STAT5A
